Source: Rummagene, which extracts columns of genes from supplementary tables. Genes are given as human symbols even where the study used another organism, and not in the table's order.

Genes (10): FRAS1, NPR3, SLC16A9, MOCOS, DDX11, AQP1, PRUNE2, TMEM38B, RGPD8, BAIAP2L1
Column: cancers-12-00222.nxml--Unnamed_0
Caption: that were significantly associated with both CSS and RFS included DDX11, TMEM38B, and PRUNE2 (**Table 3**)  Comparison of target gene expression according to oncological outcomes (cancer-specific death and recurrence)FPKM (Mean ± SD)MOCOSRGPD8BAIAP2L1DDX11SLC16A9FRAS1NPR3AQP1TMEM38BPRUNE2

Paper: PMC7017065
